Gene lists read by software from the paper's tables and supplementary files (Rummagene). Names were converted to human gene symbols, whatever the organism studied; row order is not kept.

Genes (135): ABRAXAS1 ACP1 ADGRB2 AK8 AKIP1 AMACR ANKZF1 APIP ARFGAP3 BRD9 C19orf47 C2orf80 CAPN15 CARMIL3 CASP3 CAST CBR4 CCDC66 CD46 CD59 CEPT1 CGNL1 CLUL1 COA1 COL16A1 CSGALNACT2 DCXR DHRS1 DNALI1 DRAM2 DROSHA DYRK4 EIF3M ELMO2 ELOVL7 ELP3 EMID1 ENDOV EXD3 FAM13C FAM221A FAM47E FAM47E-STBD1 FDPS FLNB GABPB2 GLDN GTF2H5 HAP1 IAH1 IFI44L IFT122 IP6K2 ITGB2 ITGB4 ITPA KLHL24 L2HGDH LENG8 LGALS8 LGALS9 LY96 MOK MRO MRPL3 MRPL32 MRPS18C MRPS9 NAB1 NCALD NDUFAF4 NFU1 NHP2 NIPAL2 NOD1 NQO1 NT5DC2 NWD1 P2RX7 P4HA2 PATJ PGS1 PHF11 PLK5 PNPLA6 PPIL3 PXYLP1 QPCT RBL2 RHOJ RPGRIP1L SCRN2 SFXN2 SH3GL2 SH3YL1 SLC25A26 SLC68A1 SLCO1C1 SMIM8 SNCB SNRPC STPG1 TAMM41 TBC1D1 TBC1D31 TCTN2 TIMM44 TMEM130 TMEM175 TMEM63A TNFSF12-TNFSF13 TNIK TRIM26 TRMT1 TTC12 TTC38 TYW1 UPF3A UQCRH USP20 USP8 VPS33B WARS1 YWHAH ZDHHC4 ZFR2 ZMYND12 ZNF155 ZNF180 ZNF195 ZNF268 ZNF391 ZNF419 ZNF692 ZNF786
Column: Supplemental_Table_S4.xlsx-Table_S4-Unnamed_9

Genes (125): AAAS ABI3BP ADAM19 ADAM22 ADCY5 ALPK3 ANKDD1A ARFGAP2 ARHGAP15 ATP1B1 ATXN7L2 BTAF1 CACNB3 CAST CELF4 CFAP69 CHKB CLK3 CORO1B CSNK2A2 DEPDC7 DIAPH1 DMTN DNAH17 DNAJB6 DNAJC13 DOCK10 DPH1 DZIP1 ENOPH1 EPHA4 EYA1 FAM153A FANK1 FBRS FBXL6 FH FLT1 FOXP1 FRY FRYL GABRB3 GAPVD1 GIT2 GOLGA3 HDAC1 IFT56 IGF2R ITGA8 ITGAV KCTD17 KDM8 KIF1C LMAN1 LPCAT2 MAGI2 MED13 MEF2D MEGF11 MTA3 MTF2 NAV2 NCKAP1 NDUFS6 NFASC NIN NOD1 NOTCH1 NPTN P3H1 PCGF3 PCNX2 PHTF2 PI4KA PIK3CA PLCH2 POGLUT1 POLG PPFIBP2 PPP4R2 PRRC2A QRICH1 RASGRF2 RETREG2 RFTN1 RGR RGS2 RIMS3 RIOK3 RUMY2 SAMHD1 SCN2A SH3TC2 SHANK3 SLC33A1 SLC4A10 SLCO1C1 SNX14 SPATA6L SRGN SSH3 STAT4 STK36 SYNGAP1 TCF4 TNKS2 TNNT1 TNPO3 TNRC6C TRIM23 UNC79 USP22 USP45 USP48 UTP15 VIRMA WDR35 WDR4 WDR45 YME1L1 YPEL2 ZFAND1 ZNF234 ZNF254 ZNG1E
Column: Supplemental_Table_S7.xlsx-Table_S7-Unnamed_16

Genes (375): AAAS ABCC9 ACACA ACACB ACBD4 ACSL5 ADAM19 ADAM22 ADAMTS10 AHI1 AIDA ALK AMD1 AMOT ANAPC4 ANKDD1A ANKRD13A ANKRD36 ANKRD44 ANKZF1 ANLN AOAH AP3D1 APOBEC3F ARHGAP15 ARHGAP23 ARHGAP5 ARHGEF25 ARHGEF33 ARID1A ARID1B ARID2 ARIH1 ASIC2 ATG4A ATG4D ATL3 ATP13A3 ATP1B1 ATP2B4 ATP6V1H ATP7B ATXN3 BAIAP2 BBS4 BCL7B BRSK2 BRWD1 C2CD3 CACNA2D1 CACNB3 CAPN5 CAPZA1 CASKIN1 CCAR1 CCT2 CD22 CDC7 CDC73 CDH4 CDH5 CEP170B CEP192 CHD1 CHD4 CHD8 CHKB CNTRL COL4A1 COL5A2 COL7A1 COPA CPNE8 CRELD2 CSAD CSE1L CSMD1 CSMD3 CSNK2A2 CSNK2B CTNNB1 CXCL16 CYTH4 DCAF11 DDB2 DDX50 DDX60 DEAF1 DENND6B DEPDC7 DHX36 DIAPH1 DMD DNAH17 DNAJB6 DNAJC13 DSCAM DYNC1H1 DYNC2H1 DYNC2I1 DZIP1 ECEL1 EHMT1 ENOPH1 EOGT EP300 EPB41L2 EPB41L3 EPB41L4A EPB41L5 ERI1 ETF1 ETFDH EXOC1 EXOC2 F7 FAM133B FAM135B FAM149A FANCE FANK1 FAR1 FBN1 FBRS FBXL6 FBXO15 FBXO4 FGFR1 FH FHL1 FIBCD1 FLT1 FMNL2 GABRB3 GAPVD1 GBP1 GET3 GIT2 GLOD4 GM2A GMPPB GNAI1 GNAO1 GNPTAB GPR137B GRIN1 GSAP GSK3B GYG2 HAUS6 HDAC1 HERC2 HHAT HIF3A HLA-DPB1 HLTF HNRNPH1 HPS5 HSPA12A HSPG2 HTT HYOU1 ICA1L IDE IDUA IFI44L IFT172 IFT88 IGF2R IL12RB2 IL1RAPL1 IPO8 ITGA8 KAT6B KDM6B KHK KIF13B KIF1C KIF21A KLHDC4 KNTC1 LAMA4 LAMC3 LARP7 LARS1 LENG8 LETM1 LGALS8 LPIN2 LRCH3 LRP1 LYLDT1 LYPD5 MAN2A1 MAP2 MAP2K5 MAP4K4 MAST2 MBD4 MCM8 MDN1 MED13 MEGF11 MEGF6 MERTK MFN1 MIA3 MIPOL1 MON2 MSH2 MTF2 MTIF2 MYCBP2 MYO10 MYO1F MYOF NAA10 NAA15 NACC1 NAGPA NAV2 NBEA NCKAP1 NFATC4 NIN NLRC5 NOD1 NPHP4 NPTN NRXN2 NUP85 OAT OSBPL1A P3H1 PACC1 PARL PBX1 PCGF3 PCSK7 PDE3B PHAF1 PIP5K1C PIWIL4 PLCD4 PLEKHA7 PLXDC2 POGLUT1 POLI POT1 PPFIA3 PPP4R2 PRAM1 PREX1 PRKAR2B PRKD1 PRKDC PROM1 PRSS3 PSD2 PTCH2 PTK7 PTPN13 PTPN14 PTPRD PUS7 R3HDM4 RANBP2 RANBP3L RBBP5 RBM39 RELN RETREG2 RGS2 RHPN1 RIOK3 RIOX2 RNF123 RNF145 RNF167 RNF170 RNF207 RPS20 RSAD1 RTCA RTKN2 RTN4IP1 RUFY3 RYR1 RYR2 SATB1 SBF2 SCMH1 SCN1A SCN2A SEMA7A SENP6 SGTB SH3TC2 SHQ1 SIK3 SIPA1L1 SLC24A3 SLC33A1 SLC4A7 SLC6A1 SLCO1C1 SMAP1 SMARCA2 SMARCAD1 SMCHD1 SNCA SNTA1 SNTG1 SPG7 STAM STAR STAT1 STAT5A STK36 STMN2 STXBP3 SVOP SYN2 SYNGAP1 SYT1 TAF1C TAF4B TBL1XR1 TCF12 TCF4 TEX9 TJP1 TKT TLE2 TLK2 TM9SF3 TMBIM6 TNKS2 TNNC2 TNPO3 TNRC6C TRAPPC12 TRIM23 TRIM36 TRIO TRPM7 TRPV3 TTC38 UBR5 UEVLD USP20 USP45 USP48 VIP VIPAS39 VPS41 WASL WDR19 WDR27 WDR4 WDR45 WDR7 WRNIP1 XYLT1 YME1L1 ZC3H15 ZC3H7B ZFAND1 ZFC3H1 ZMYM5 ZMYND12 ZNF292 ZNF607 ZNF726 ZZEF1
Column: Supplemental_Table_S8.xlsx-Table_S8-Unnamed_16

Genes (135): ADCY5 ADNP AGO1 AGO2 ANK2 ARHGEF9 ARID1B ASXL3 ATP1A3 BRAF BST2 CACNA1A CACNA1E CAMK2A CASK CDK13 CDKL5 CEP170B CERT1 CHAMP1 CHD2 CHD3 CHD8 CLTC CNOT3 CREBBP CSNK2A1 CSNK2B CTCF CTNNB1 CYP27C1 DDX3X DDX50 DEAF1 DHDDS DLG4 DNMT3A DYNC1H1 DYRK1A EEF1A2 EHMT1 ELOVL1 EP300 FOXG1 FOXP1 GABBR2 GABRA1 GABRB2 GABRB3 GATAD2B GIT2 GNAI1 GNAO1 GNAS GRIN1 GRIN2A GRIN2B HDAC8 HECTD4 HECW2 HIVEP2 HSPA12A IQSEC2 ITPR1 KAT6B KATNAL2 KCNH1 KCNQ2 KCNQ3 KCNQ5 KDM5B KDM5C KDM6A KDM6B KIF1A KMT2A KMT2C MAP2K1 MECP2 MED12 MED13L MYT1L NAA10 NACC1 NALCN NOBOX NSD1 PACS1 PBX1 PCNX1 PHAF1 PHIP POGZ PPP2R1A PPP2R5D PRAF2 PTEN PUF60 PURA RAB14 RAC1 SATB2 SCN1A SCN2A SCN8A SETD5 SLC35A2 SLC6A1 SMARCA2 SMARCA4 SMC1A STXBP1 SYNGAP1 SYT1 TAF1 TAOK1 TBL1XR1 TCF20 TCF4 TCF7L2 TENM2 TLK2 TNPO2 TRAF7 TRIO TRIP12 TUBA1A USP9X VIP WAC WDR45 YWHAG ZBTB18 ZC4H2 ZMYND11
Column: Supplemental_Table_S9.xlsx-Table_S2-Supplemental_Table_S9_Significant_NDD-risk_genes_predicted_by_de_novo_mutation_burdens

Genes (111): ADCY5 ADNP ANK2 ARHGEF9 ARID1B ASXL3 ATP1A3 BRAF BST2 CACNA1A CACNA1E CAMK2A CASK CDK13 CDKL5 CHAMP1 CHD2 CHD3 CHD8 CLTC CREBBP CSNK2A1 CTCF CTNNB1 CYP27C1 DDX3X DDX50 DHDDS DLG4 DNMT3A DYNC1H1 DYRK1A EEF1A2 EHMT1 ELOVL1 EP300 FOXG1 FOXP1 GABBR2 GABRA1 GABRB2 GABRB3 GIT2 GNAI1 GNAO1 GNAS GRIN1 GRIN2A GRIN2B HDAC8 HECW2 HIVEP2 HSPA12A IQSEC2 ITPR1 KATNAL2 KCNH1 KCNQ3 KCNQ5 KDM5B KDM5C KDM6A KDM6B KIF1A MAP2K1 MECP2 MED12 MED13L MYT1L NAA10 NACC1 NALCN NSD1 PACS1 PBX1 PHIP POGZ PPP2R1A PPP2R5D PUF60 PURA RAB14 RAC1 SATB2 SCN1A SCN2A SCN8A SETD5 SLC6A1 SMARCA2 SMARCA4 SMC1A STXBP1 SYT1 TAF1 TAOK1 TBL1XR1 TCF4 TCF7L2 TLK2 TNPO2 TRAF7 TRIO TRIP12 TUBA1A USP9X VIP WAC YWHAG ZC4H2 ZMYND11
Column: Supplemental_Table_S9.xlsx-Table_S2-Unnamed_1

Paper: PMC11368187
